Paper: PMC5133370
Gene lists read by software from the paper's tables and supplementary files (Rummagene). Names were converted to human gene symbols, whatever the organism studied; row order is not kept.

Column: emm2016103a.nxml--Gene_name; emm2016103a.nxml--ALDH_isozymes
Caption: overexpressing various ALDH isoforms. Overexpression primer sets of ALDH isoforms are summarized in the **Table 4**  Expression constructs of ALDH isoforms used in this studyGene templateALDH1A1ALDH1A3ALDH1B1ALDH2ALDH3A1ALDH3A2ALDH3B1ALDH4A1ALDH5A1ALDH6A1ALDH7A1ALDH9A1ALDH1L1ALDH1L2ALDH18A1
Genes (16): ALDH16A1, ALDH18A1, ALDH1A1, ALDH1A3, ALDH1B1, ALDH1L1, ALDH1L2, ALDH2, ALDH3A1, ALDH3A2, ALDH3B1, ALDH4A1, ALDH5A1, ALDH6A1, ALDH7A1, ALDH9A1

Column: emm2016103a.nxml--Insert
Genes (15): ALDH18A1, ALDH1A1, ALDH1A3, ALDH1B1, ALDH1L1, ALDH1L2, ALDH2, ALDH3A1, ALDH3A2, ALDH3B1, ALDH4A1, ALDH5A1, ALDH6A1, ALDH7A1, ALDH9A1
